Paper: PMC7580001 (part 4 of 9)
Gene lists read by software from the paper's tables and supplementary files (Rummagene). Names were converted to human gene symbols, whatever the organism studied; row order is not kept.

Column: 12920_2020_777_MOESM8_ESM.xlsx-IDC_HotNet2_SNV_input-Unnamed_32
Genes (281): IL6ST CHRNG GARIN6 TNRC18 CCDC78 TMCC3 RELCH TBC1D23 PNMA8A GIGYF2 SLC5A11 ZNF25 SH2B1 RBM12B CCNA1 HOXC13 POP1 RET AFF2 TECTA MIDEAS OR2AG1 RUFY1 ANGPT1 PHF8 SPATS2 ADGRE2 SIRPA KMT2A SIN3B LYRM4 EP300 GNAZ ELAC2 GPR162 CNTN3 GATA3 ASTN1 YLPM1 ZBTB24 SLC9D1 DNAAF4 C2CD2 SLC43A2 PAX2 RELN OSGIN2 LAMA2 CCND3 GUCY1A2 LSR SEPHS2 SOCS7 U2SURP SORBS3 EEA1 UPF3B SIRT7 OR52K2 ABCB1 TENT5B SPATS1 TTN NOTCH2 ZNF606 VIRMA KCNA1 NCR2 L3MBTL3 FAN1 LRP1 LAMB4 GOLGA6L6 ANKRD28 DOCK6 LDB2 PCDH18 UTP11 BRD8 KANK1 MTMR12 DPY19L3 BSG MYH15 COL18A1 HLA-F ZNF700 ACTN4 PPARA PLCB2 OR11G2 DCAF5 NTAN1 TAS2R42 RGS17 OR4C12 KIDINS220 COL11A2 ATG101 GPR149 OR13C5 RSBN1 LRSAM1 GDE1 SEC62 ACRBP HERC2 PGAP4 ASXL1 ZNF726 WWP2 NAALAD2 DCTN1 TRMT2A PDE4DIP PNLIPRP2 ANKS1A VCAN PITRM1 FGF10 EGFR PPEF1 BTD CLEC6A PRKG2 TGM2 CPZ FCF1 EAF2 UBXN2B HPS6 TG FERMT3 CDC37 ELAPOR2 PIK3AP1 COL7A1 TRAPPC10 ABCB9 BMPR2 H1-2 SCRIB PXT1 GMPR LTB4R PCDHA8 NTMT1 IARS1 TMEM132D WDR7 AGPAT3 MYO1A STAM PLA2G4D RBL1 DDB1 SLC9C2 DIP2A APCDD1L MYH11 OSBP2 KLK14 MYOF TFDP1 CARMIL3 RIMOC1 GLUD2 ZUP1 ARHGAP33 FNDC7 ACTRT3 COL5A1 MSS51 CNNM2 DSP LRP4 NEMF SLC6A12 LDHD SUGP1 HMGN5 DGKB ITSN1 GBP3 ZNF571 DGCR6 ARHGEF5 ADD2 MYO1G PNLIP MYO3A SURF6 LRRC41 AP1AR MORC4 CBLN1 RGS20 ICE1 BLNK KRAS ALG11 ZNF419 CDHR2 PITPNM2 TTLL12 CIDEB METAP2 SLC16A2 TKFC KCNT1 UBAP1 PATZ1 HRG MYH7 ZNG1A SKIC3 TDRD1 TXNRD1 ABCC4 MDN1 KATNIP ATP10A ARB2A MCMBP ITSN2 SNRPB BBS2 ZNF804B ODF1 ZNF713 TUBGCP2 ADGRG6 C10orf62 NF1 TEX36 VEZF1 GUCY1A1 WIF1 MAMLD1 ZCCHC8 C12orf71 OTX2 SLITRK3 CD4 ATP10B PER1 FAM111A CPNE2 CNOT12 SH3YL1 CDC6 CHD8 CARNS1 SLC34A1 PKD1L1 CHORDC1 AKAP13 TSPAN3 GRIA3 PTH2R SNTN ICOSLG FRMD1 WSCD2 ABCB6 VWA3B TP53 ADAM19 TTC28 ADH1A CACNA1G UBA1 CBLB CFAP119 SPPL2C CPSF1 TRIM5 ACADVL ZAN TULP1 AKAP1

Column: 12920_2020_777_MOESM8_ESM.xlsx-IDC_HotNet2_SNV_input-Unnamed_33
Genes (279): SSTR5 GBF1 FAAP100 SLC22A11 KMT2E BCAT1 MCM7 DRC1 LOXL3 IFT88 ZNF716 FAM120C BRWD3 EXT2 E2F1 POU2F2 E4F1 HSPA1B ZNF384 PTPRD KLHL14 SLC8A3 MND1 ELL3 AKAP9 MLLT10 RNF10 OR2D2 TP53 KCNH5 EPHA3 TPTE2 TAS2R46 ELP1 ZNF41 GOLGB1 ELOVL4 ZNF585B INPP5D TAF1L HBS1L UTP20 ARMC6 RYR3 CDC27 OR10A5 ARHGAP35 BRINP1 MAGI1 KANK2 MAF RPS6KA2 OR10G7 RNASEH2A PCDHB1 MAT1A SLC39A12 RBM44 SRGAP1 CPNE5 SPATA31H1 FHIP1A TBC1D22B DEPDC4 SOCS6 CCDC15 MEIS2 SYNGAP1 RTL8B ANXA8L1 MRPS33 IP6K3 CDH1 MROH2B PPP4R3A PIEZO2 DNAJC13 SLC10A2 E2F4 FMN1 TNRC6B XKR7 PCDHA5 SRRM4 CLIP2 IRF1 SGSM3 ABCC2 PTPRM GAGE2B ACBD4 CDC6 IL3RA GPKOW GPSM2 FNIP1 ARHGAP31 MEPCE MUC15 DOCK2 ARFGEF1 ZNF816 RLF MCM3 IDI1 NHSL2 CYP27B1 NEB ATP1A1 ACOT11 C1QTNF7 ITPRIP AMDHD1 OR51E2 GTF3C1 ATP10B RUNX1 OBSL1 ABCC8 ADCY4 NEDD9 SEMA4D YTHDF3 NCOA3 PKD1L2 OPRK1 NEK5 TAF1 P4HA1 KCNH8 RASAL3 KRTAP5-1 MUC7 SHISA2 VAMP1 ADAMTS2 DUSP29 PPM1F SF1 MTDH PMS2 ZNF598 ECE2 RPGR CENATAC BLTP3B BRPF3 UACA LMF1 PIP4K2C SERPINA12 DEFB112 ATN1 SLC26A3 AKR1C2 CHD8 RBMX ATP13A4 RANBP3 TRIM56 WDR87 CTSA CCND3 MUC17 ARAP3 HNRNPH2 SQSTM1 PREX1 PCGF6 CEP95 MYBL1 LAMA1 TRAPPC12 TRAF2 KCNA4 C10orf53 BNC2 GIP FRMPD2 KIDINS220 HEMK1 SLC13A3 NUFIP2 WBP4 NPHS2 HIBCH PCED1A EXOC3L1 BLOC1S2 BRCA2 LGALS9B ZBBX H3C2 CCDC138 TG STON2 PCED1B FAT3 TMEM169 MROH5 MGAT3 LAMA2 PLRG1 ARHGEF17 TEX47 ERN1 ZNF469 OR6C76 NUTF2 RPS24 DMD PRKD2 TRIM38 PAPPA2 SPACA3 CARMIL3 ABCB6 MELTF NPAS4 OR8U3 UFL1 CD86 ITGB3 CCNB1IP1 ZNF821 UBE4A HEPH SYBU ARSL RASA1 MS4A10 CCNB3 NLGN1 CA14 FCAR NLGN2 CYP2W1 ADGRG5 EPPK1 SCYL1 GDI1 FGL2 CEP128 LYZL1 FAM170B CDC20B UMPS ARHGAP29 RB1 RIT2 ASXL1 RIMS2 NCOR1 TMEM233 PRB2 ZFYVE26 FAAP24 SBDS CNOT3 NEFH ANAPC2 GTF3C4 NOS1 EXOC4 GRIN2A ZNF732 NKAIN2 ARHGAP24 LRRC8D BPTF SFI1 DAAM2 SPACDR ABCA10 SLC9A1 ATXN10 EDRF1 TUBB8 CTAGE1

Column: 12920_2020_777_MOESM8_ESM.xlsx-IDC_HotNet2_SNV_input-Unnamed_34
Genes (252): PARG RBM47 CARMIL1 AGAP6 RDH12 LPCAT4 CEP350 STAT4 SEMG1 ZNF648 GRB10 ZFAT SUOX NCAPD3 PPP1R7 GCLC SAGE1 NOL11 ASB5 HIVEP1 MPRIP ANK3 PDCD11 CCT2 DCAF4L2 PTPRH TEAD3 DNAJC9 ACTR1A STK38L PCARE PSD2 AMBN CYRIB GJC1 KLHL32 HERC1 SMC1A VPS33A CPAMD8 ZNF257 APH1A FRS3 CACNA1D MGA KLF11 STK11IP HECTD1 TCTN2 CYLD AK1 ZNF451 NLRP7 ANKRD6 CADPS2 TFR2 SLC27A5 FAM217A DNMT1 BACH1 CPSF1 ANO6 OR52R1 DCAF5 PNPLA7 SRPK1 ZNF630 PIK3R6 OR52B2 CLCN5 C11orf16 NFATC4 CCDC57 FASN SAXO4 CLEC16A EMP1 ADGB NUTM2D KIR3DL1 VPS18 ZNF384 PARD3 PDILT ASXL1 ENPP4 ENPP5 BEND4 DHX38 GRIK1 EOLA1 PIK3CA ITGB4 TMEM70 YTHDF1 DIAPH1 MAN2A2 TTI2 RBMXL3 PDZRN3 NMT2 MYBBP1A HS3ST4 WDR3 BICC1 PTPRZ1 OR5AR1 TMTC4 CKAP5 DGKA GOLGA6L2 POTED PLPPR5 TBX3 SMG8 MUC12 ITIH6 GBA3 ZRANB1 RYR3 SMOC2 NEFH PDZD2 GIMAP8 NKAIN2 LYG2 TINAG TRIM49C MTMR8 TP53 KAT6A HTR2C ELAPOR2 RBMX HOXB13 RAPSN CP ASXL3 STON2 GNPTAB SNX32 ATP11A WDFY3 CILP PDE1C POLQ NEK10 CCND3 DMD LRP1 CYP26A1 OCLN FAT2 EXPH5 COL6A5 CABYR LRRC4B PAFAH1B1 OR52J3 NKAPL HLA-DQB2 SLC10A2 KLHL34 CCDC146 CLIP2 NSD2 ZNF200 CCDC172 SDK1 GDAP1 ANO7 ASPHD2 ALKBH3 C8B GATA3 C3 LPA SLC33A2 TCF4 OR6C76 LILRA6 ADCY6 RTL1 NOTCH4 GALNTL6 CHD4 MIA SIRT1 STAP2 CPNE5 LRP1B NRG3 PARP4 ABCD3 DAD1 OXR1 MTM1 PER2 GINM1 MT-CYB PJA2 MORF4L2 CYP27B1 SIRAL1 CD163L1 PTBP3 ZSCAN25 P3H1 DDX21 CEP128 CCNH PLEKHA1 SYTL1 CLRN2 OCRL NEK5 MARK2 COL1A1 PCDHA11 LCOR KSR2 MUC16 ALDH1L1 TRPC5 CDH8 FLRT2 MAMLD1 GRIN2B AMER1 IRGC HDAC6 DDB2 MAPRE3 SCG2 MB21D2 FRMD4A OPCML XPO5 ZNF700 RAD21L1 PPP1R14A CIC TMED10 AKT1 BRD10 KIAA1549L ANO8 ZC3H6 HDGFL2 TRIP4 COL4A4 VCAN

Column: 12920_2020_777_MOESM8_ESM.xlsx-IDC_HotNet2_SNV_input-Unnamed_35
Genes (255): MYPN CFAP69 PER2 ZNF91 HCN4 RYR3 DHX8 CHST2 GPR141 KIF4A RNF113A HDLBP MUC12 SPRY2 E2F4 SAA2 TAF4B PLG ATP2C1 RPH3A ZNF185 A2M CDHR2 PTPRD TRRAP TMEM74 TLL2 NWD2 CDH23 CCND3 VSIG1 PLCL2 DUSP6 CTIF UBE4A APBB1 DAZAP1 ARHGEF25 ZNF284 BAZ1A DNAJB12 PRDM9 SNX15 ZNF727 BMP4 GREB1L NECAB1 SLC5A5 SSRP1 CACNA1B BLM PRPF38B NALF1 MIS18BP1 OR6C2 MED15 PLXNA4 DIS3 SMG7 NEBL IQCH KCTD14 EPN1 L1CAM FOXD4L1 MAP3K6 ZMYM3 ADGRB1 MUC16 MKI67 SUPT5H OR9G1 VPS26A FBXO10 MYBPC3 SYT4 GRID1 PTPRQ PFKP NUP42 NCOA3 PACS1 ABCB7 TPPP FNBP4 ACTR1A MYOF MYH9 PKHD1 PARP4 QTMAN CEP350 IGDCC4 CPVL SMAP1 MFSD6L GSTP1 CNN3 VPS35L OR52K2 CCKBR MYL11 ADAMTS20 NOS1 MPDZ CACNA1A TENM4 MBD5 CYP7B1 OSBPL7 EEF1A1 ZBTB33 TMEM127 TOGARAM2 CCNF NSD2 EHD2 ATP10A CPAMD8 EOLA2 ME2 ZSCAN25 STK10 UNC13A NGF PGS1 GOLPH3 AHNAK2 USP28 FGD2 MYB POPDC1 PCDHA9 FAN1 GATA3 SPEG TRPM5 PAWR SOX6 TBC1D10A DNASE1L3 ZMIZ1 GRM3 OR13J1 CSMD3 FAM187B GABRB1 CHST15 ACACB OR4M1 CILP SLC24A2 SLC37A1 ZNF573 SIN3A RUBCN IFIT5 PCDHGB4 OTUD4 NLRP9 GPLD1 OVCH1 UBR2 DEPDC5 LMX1B LMNTD1 SCFD2 COL18A1 HDGFL3 MATN4 CCDC174 TSPOAP1 KIAA1217 MTCH1 PIK3CA FBN3 EPM2AIP1 PRTG CAPS2 RCBTB1 NFKB1 WDR76 MAN2A2 NCR2 ZNF83 NUP188 SLC16A12 AP5M1 TBCD BCAS1 HECTD2 RET ZFHX4 SCYL2 KIR3DL2 MYH14 OSBPL8 DIPK2B TRPC4AP ACTR10 MORC3 DCTD TFB1M ODAD2 MYO15A PIP5K1A SAXO4 CLDN5 GIMAP6 CEACAM3 ITGAE NCOR2 CNDP1 VCF1 ERBB2 HLA-DMB KANK4 SORBS1 NACA2 CDC34 EIF4E2 RHEB RTL9 TP53 BANK1 TSG101 MYLK EPPIN YPEL5 CSPP1 KCNQ2 CEP162 LRIG3 ALDH3B2 MUTYH MRPL46 COL1A1 SI MAPDA CYB5R2 ST3GAL4 ITGAX VPS8 IMMP2L PHF3 LGALS9B NKAIN3 PRPSAP2 ANKRD27 CDK12 TMCC3 OGDHL PCDHA8 FNDC9 CYP27B1

Column: 12920_2020_777_MOESM8_ESM.xlsx-IDC_HotNet2_SNV_input-Unnamed_36
Genes (252): ACER3 SLC25A41 OTOA MYO1D COL4A5 SHPRH DDX49 RNF111 KCNB1 MYO1H PRKACG MICAL2 TRIM21 GON4L CIT VILL OR10Q1 ANGPTL8 PARP8 FLNC CTCF PCDHA11 UBR2 THAP7 G6PC2 PCDHGA6 HEATR5A PC PLPP4 LAMA3 UBE3B LCOR ZNF423 SVIL CRTAC1 TRIOBP RNF19A IL17RE GRID1 ZFTRAF1 RUFY3 C9orf43 ABCG1 ZMIZ1 TFCP2 ZNF555 NAA60 OXR1 PCYT1B FCAR COL1A1 NCOR2 NUP58 MAT1A THEMIS2 PHF1 CYP8B1 SVOP PGAP6 PLCL2 ANKK1 NUP160 LCT ZNF573 CEP295 CNTROB ZNF592 ITIH6 ZNF251 FAT1 ESX1 TTC5 G3BP1 FAM171A1 EEA1 GHRL CCPG1 LAIR2 MPDZ CAPN13 SNAP91 PPP1R9A HLA-DPB1 FAM13C CSMD3 ZNF469 SPNS1 FRAS1 CORO6 GOLGA6L2 CSAD JAK2 ADAMTS2 BIRC6 PRDM10 RCAN2 EPS15L1 ZNF408 ZNF721 TEX55 TEP1 TARS1 PABIR3 SALL1 COL12A1 SETX PHF20 GAL CELSR2 FAT3 APOBEC3C COL14A1 MBOAT4 UNC93B1 MAP3K4 SCARB2 GCM1 C9orf57 KCND2 ZNF114 NACAD OXTR FIGN STARD10 PRDX1 GPHN ARHGEF25 TECTA MYO18B ZDHHC5 SLC4A4 POMK ZNF675 NANS TRIM48 NR1D1 ABCB1 SLC7A6OS TSGA13 NLRP13 EYS ADAM11 USP32 KCNK13 WDFY4 ERCC6L NCKAP5L BAIAP3 GTF3C6 TRPC4 SIN3B LAMB4 C8orf34 ZNF841 PNKP LINGO1 WSB1 PRMT9 UPK3A TRAPPC11 BPIFB1 EHMT1 TM7SF3 AQP7 RRP12 VWA3A SGSM1 C1QTNF9B UPRT PLPPR4 KAT6B KIAA1614 HECTD1 CIPC PRKCQ SLC30A5 EIF3L WTAP TTN KIAA0319 BCAS1 SYT11 MUC5B WWC3 MLLT3 SNX32 DPF1 MXRA5 OPLAH OR4D2 OCRL PIGQ CCDC186 KLF3 ERBB2 ROR1 EMC10 EVPL MOXD1 NPAS4 ZNF214 SDK2 ATXN2L UGT2B10 SCN5A GDPGP1 GSG1L TMEM270 LIM2 PLCE1 PEX5L SLTM MROH8 ZBBX FGF18 SREBF2 EYA4 IQCK PIK3CA POLR3A ALPK2 GPHRA OR52W1 PCDH10 HSPH1 RELN WNT5B CALHM3 HECTD4 ZNF384 DST SPG11 TP53 KIAA0930 GRK6 HMCN1 CD22 MMS19 POLR1C FBN1 TMEM218 RBMXL3 UBE2O DOCK9 MAST3 ACTN4 BLM GPR32 HDAC2 CCDC14 IGSF10 PPP2R2D

Column: 12920_2020_777_MOESM8_ESM.xlsx-IDC_HotNet2_SNV_input-Unnamed_37
Genes (238): ZNF682 SAGE1 PRDM1 ITGA2 CEP192 HOXA3 ZNF547 NUP153 SETD1B NLGN4X YPEL1 FBXW8 UNC5C ZNF549 SS18 ZNF831 TMEM89 OR5P2 PTCH1 APOBEC3C CREBBP OR2D2 DUOX1 USP47 SLC25A16 JAK1 PXDNL ZNF729 UGGT2 GLYATL2 VEZF1 TECR TACC2 PLCL2 RAB14 TTC38 CHI3L2 RIBC1 OTUD7B SRCAP RSPH4A ART5 DCAF12L1 PLCE1 TRAF7 ZFP37 MYBL2 MYEOV FAM47B PJA1 TOPAZ1 FLYWCH1 GPAM THOC2 FLT3 SART3 FOLH1 PRKDC FETUB COL21A1 SALL1 PRR14 RIC3 ABCC6 RNF157 LDHC LRRC39 SLC28A3 ALDH1A3 DHX57 FAM170B ASXL3 MAP1A ZFP36L1 DSCAML1 CPLANE1 CFAP46 MED13L SPG11 L3MBTL1 FGFR2 UBXN7 CLEC10A L3MBTL4 MMP3 TONSL ATP1A3 DNASE1L2 CALCRL TBC1D4 UNC79 CECR2 ITGAX DCAF13 DLX6 PTTG2 NHLRC3 XIRP1 MT-ATP6 UBE2E1 GNB3 INTS1 COMMD7 PTGS2 ATF5 WDR17 MAP4K2 LRRC41 CSMD3 CUBN MAD2L1 NXPE2 SDC2 ROPN1 FUBP3 OR8B4 SLC6A19 MRE11 SDR39U1 C4orf50 CA11 LAMC2 SLC25A30 MTSS2 KRT76 CD300LG ZNF358 NDUFS8 WNT5B SLC22A25 SCN3A SOS2 CELF2 FLT4 MDN1 KMT2B TP53 TBC1D8B HDHD5 THBS1 LEMD2 PDE10A SRRM4 MAP2K4 CFAP47 SAG OR5I1 ATL3 ATAT1 ACVR1B CCDC170 DAPK1 OR51G2 CDK19 SPHK2 IFT140 GPR84 ATF7 BLTP1 HTR1A PLXNB2 F12 SEMA5B CD226 EEF2K PANX3 EPB41L2 LTBP1 IGSF22 LAMB1 CA9 CYB5R4 PTHLH CDK12 XPC MYH6 TSC22D1 LAMP5 KIAA0930 SPTA1 ZFP64 SIGLEC1 HSPA2 SPATA31D1 BLCAP AMHR2 OGFRL1 KLHL7 NELFA BPTF ELOVL6 RUFY3 DNAAF3 MLLT1 CDH12 ZNFX1 KRTAP9-1 FAT3 ZNF384 GNAO1 ZNF676 CCDC136 LGR4 TRPC3 WDR11 PARP6 SPATS2 GON4L DOCK5 GRIN2B MYRF PHLDB1 LZTS2 FAM135A PGR UBR5 TCP11 GMFG CABYR ITIH6 SLC25A25 CIMIP2B LAPTM5 SBF1 FHOD3 ADAMTSL1 DOCK8 TEP1 CNTNAP2 ARID4A PCDHB11 A1CF CARD11 LRP2 GET4 DNAH9 XRCC4 RUNDC3B

Column: 12920_2020_777_MOESM8_ESM.xlsx-IDC_HotNet2_SNV_input-Unnamed_38
Genes (232): ATR CFAP20 UBE4A BCL2L13 ZNF689 TPM1 PRKAR1A GUSB QRICH2 PPP2R3A RFX3 ELF4 LRTM2 TYR EFCAB6 ZDHHC13 SACK1G HECTD4 UBAC2 SLC4A11 PRPF3 PCDHB11 DOK5 APOH GPC6 GABRA4 KCNK4 TMTC2 IL7R SHC3 COL4A6 AREG IL12RB2 SUPT3H FRMPD1 GRID1 VMA12 TAGAP RAD54B CMYA5 PHLDB1 GRIN3A SLC6A17 MAVS GPNMB ADGRF1 HYDIN TRIM9 RASA3 NLRC5 TRAPPC10 RTL1 KRT84 TRIO HELZ2 ADGRG3 BTN2A2 OR5T1 OR10J5 ANP32B UBR3 ALG10B ZNF730 CLEC16A CD163L1 DZIP3 RB1 FILIP1 PNMA8A BAZ1A KRT3 IGSF1 RAD54L2 PIGW RESF1 ADGRG4 ZNF223 ST3GAL4 PAGR1 TICRR PCDHGA5 PRP4K TRPM2 BAX TIMM8B BANK1 ATP13A5 ACACB MPRIP NCOR1 XIRP1 FNDC1 PLEKHH2 MYH7 SERPINB7 ZGRF1 JMJD1C RECQL4 ARHGEF25 LRRC55 OR8U1 FGFR2 ZNF502 CATSPERB PRDM12 DTX4 SLC4A7 VASH1 ZNF383 C11orf52 FBLN2 VANGL1 OR51A4 ERI2 OGDH FBXL4 DOP1B RAB30 PHKA1 HUWE1 FXN PRSS3 RTN3 OLAH PDE3B EEF2K TRAPPC9 RUSC2 NEK7 ETFRF1 CHD7 MAGEC2 GUCY2C FAM114A1 OSBPL2 PALB2 PTGS2 ERCC2 JCAD KLB PKHD1L1 REV3L MBTD1 SLC26A11 DDX53 GRIA4 PLCG2 TAX1BP1 ZNF677 FOXN3 EZH1 AKAP4 ECHDC2 ZNF48 OR52A1 KRTAP9-7 SIRPG ODAD2 NEIL1 AMMECR1 ABHD18 OR4K5 R3HDML ERMP1 IZUMO1R USP9X COMP TBC1D9 CCM2L ZFP36L2 WDR82 SPATA31A3 CACNA1B TRPC5 MYH2 INHBA CARD9 SLC17A6 CEACAM4 MAST4 RBMX SECISBP2 FBXL3 IFT70A FLNA COL16A1 MSN DMXL1 DLGAP4 ZNF555 HAUS1 ZBTB24 CDK1 PSG6 AHCY NR4A1 DHX29 SPIB OR5L1 KMT2C MDN1 NBR1 TUT7 RIMBP2 HDAC9 COL1A1 AMBRA1 PCLO PTPRB ALDH2 GPRASP3 RANBP3L KIAA1217 ANPEP FLT4 SCAPER CCDC71 ZNF442 CD248 SIGLEC8 C12orf56 CCDC83 TP53 WDR17 SH3PXD2A CARF HMBS VCX TLR4 CCDC15 FHIP2A TNS2

Column: 12920_2020_777_MOESM8_ESM.xlsx-IDC_HotNet2_SNV_input-Unnamed_39
Genes (229): MYDGF LAMP5 DALRD3 RHPN1 ICE1 CACNA1A MSN ARHGAP35 SUPV3L1 SLK APBB1IP EHMT1 TRIM71 RNF213 OR8D1 SMR3B DENND5B NAV2 TPPP3 ZFR C1orf226 CIT KRTAP5-1 PAGE1 PLXNA3 VWF TTN LRRC32 ANK3 DCP1A SMTNL1 NKX2-6 CSMD2 KCND2 ZNF91 DCAF17 SHANK3 PKHD1 CACNA1G NUDT11 NLRC5 LILRA2 MUC19 PIK3C2B RASGRF1 VEGFB GPR162 ZMIZ2 MUC16 RPS6KA4 BLTP3B ST6GALNAC5 OFD1 SMC2 ADGRG1 RGS3 TAF1 CFAP61 OR2B2 MUC4 APOLD1 MMP16 MYO9A KAT8 DCHS2 ZAR1L ARMC5 F8 FLT4 TRAF4 ANAPC5 OR11H4 OR13C8 CDH11 ERBB2 NUP50 SYNM EPPK1 SEMA4D TLR4 FGFR2 KATNAL1 ATP1A1 BRINP3 NUDT2 KAT6B PPP2R5C NDUFAB1 FAM186A IFNAR1 DKKL1 BRWD1 MYBPC2 RHO NAA38 TRADD ZNF687 DAB2IP PLD4 DNAAF3 GRIK1 PHLDA1 HPSE2 ZC3H12C ALCAM SHISA6 NR2E1 SLC25A19 PCDHGA12 MEGF8 RAB11FIP5 PNMA1 PAICS DGKI YARS2 SPATA31D1 NAMPT TENM3 TMPRSS9 NCF1 KCNA4 ITIH6 PES1 L3MBTL3 NAE1 KIF16B GPAT2 PELP1 LIMCH1 WWP2 TRPS1 TRPC4 IFIT5 SETD1B ZNF615 KLHL26 ZFP91 ECHDC2 SLITRK5 PTPRD RHOXF2 CHD8 IGSF1 H2BC12 PCDHGA3 RALGAPB CSH2 TP53 CCDC81 SACK1C MAML2 VANGL2 CCDC66 PKHD1L1 PDE4D CNKSR2 PIK3CA KMT5B KPNB1 NBEAL1 HTR1E ING4 TWIST1 GSDME PRRC2B AQR PACRG KMT2D MMP14 GRM3 GLI3 TMEM223 PKP2 CCRL2 ZIC1 HSD17B1 MTERF2 BTK ZNF407 VCPIP1 MYBPC1 MARVELD2 STX3 CBLC MED12 ACSM5 ADAMTS18 PMS2 DSC2 TENT5A LPO PPM1J COIL NOMO2 MDN1 MAST4 SLC35E1 DYNC1H1 RBM24 ZSWIM6 MKRN3 GCK LRP5 NCAPD3 AGAP2 ZNF701 TRAM1L1 SSRP1 TROAP SPPL3 LILRB5 GPC6 SPZ1 SALL2 ATG4D ITGA3 FREM1 DOP1B PLEKHH2 RAD54L2 MAPK10 PCDHA12 AP1G1 TOMM40 CCDC144A ZNF727 SAMD15 LILRB1 AKAP6

Column: 12920_2020_777_MOESM8_ESM.xlsx-IDC_HotNet2_SNV_input-Unnamed_40
Genes (224): KRIT1 SLC37A4 ADGRB1 CDK12 GNE USP9X CUL7 MN1 C4BPA DPEP3 GZMH OR10G2 LRRC52 RUBCN ATP2B3 SYNE2 GYG1 UNC13D EIF4H NCOA3 IGF1R OR13C8 EP400 FBXW8 CD69 EIF3G SEMG2 TOPAZ1 DDX31 MUC16 KLHL24 PKD1L1 ADAM33 ZMYM3 HERC2 HNRNPF CITED1 RPL13A EFCAB8 LRPPRC CALCOCO1 PFKP FST CHD9 ZNF649 ARFGEF1 NR2F1 GPC5 P2RY10 TRMT5 PM20D2 CD163L1 IL27 KRTAP15-1 FLT4 NKD2 NIN ACO2 FCSK HCFC2 MED15 SGO2 ACADVL HECW1 GOLGA6L2 PHTF1 SMCO2 PDE1B RAB21 CPA6 MARF1 COL22A1 PRMT5 ZNF467 YIPF1 MAGED1 RBM26 TSG101 TP53 TRPC6 CHD6 DGAT2 UNC93B1 APPL1 BCAT2 DDX55 TOPORS LMTK3 CDK17 ROS1 TMPRSS15 NUP160 MMP8 SLC25A18 ATF1 UBE3C MSI2 TLL2 DHX30 BEX4 TBC1D23 CKAP5 ARPC2 NEK9 OR4A15 CFAP44 PRKCG ITIH1 HDAC5 SRSF8 XPOT OR10V1 SIGLEC9 PRX TLDC2 TAT FGA DUS2 ZC3H3 CD109 SIAH1 TPD52L1 KCNT2 PLEKHH3 LOX CKAP2 ST18 PABPC4L MYLK2 NUMA1 WASHC2C ADGRG4 NCDN ITGB4 AMBN ADGRV1 MKX CYP46A1 NCOR2 ADCY7 ZFPL1 AKAP9 LOXL3 HAL TRIM23 TENM4 VAC14 SLC9A5 RPS6KA2 VNN2 MAP7D2 LRP1B IRAG2 ZFHX4 GORAB FAM135B ZNF462 C8orf74 TJP2 FOXA1 PTEN PCDHGB2 ZNF679 UGT2B4 KDM2A C10orf71 SUPT5H MKRN3 FBF1 GPR12 HYDIN SPAG17 LGR4 TRPC5 MEF2A CNDP1 ABCC8 TMC2 TSPOAP1 ZNF862 BDP1 NCOR1 PSG8 GABRA5 ZNF358 ELOF1 BRF2 COPS3 RBP4 GPM6B ERN2 GRID1 PIK3CA NFRKB ROPN1L TIMP3 IVD APOA1 ESPL1 R3HDM4 OR52E4 BAP1 FDX2 HIVEP2 MCOLN2 SMCP ZNF585A PGK1 CAND1 ITGA6 CDH12 ENPP2 FBN3 COG1 PPM1E USP29 SPDYE1 MAP1LC3B2 GRK2 FER PPARGC1B ANO4 ANO2 MBD6

Column: 12920_2020_777_MOESM8_ESM.xlsx-IDC_HotNet2_SNV_input-Unnamed_41
Genes (220): ZNF577 SDK2 RAPGEF2 OR4C5 NSUN3 PNPLA6 GLTPD2 NFAT5 CDK14 CHD9 TMEM151B ZFHX4 KMT2A SYNE2 PPM1D GRIN2A ATP11C TRIM55 EMC7 TNR KRTAP19-6 NCOA3 HNRNPF KIAA1210 OR2AT4 LAMA3 ZNF540 RRP1 FGFR2 AQP8 WDFY4 COL5A3 FIGNL1 ERCC1 CYRIB MAGEB10 CDKL3 ATP2B3 TRPC4 PCDHAC2 DOCK9 MPZL1 HHLA1 GPR32 MAST1 MAPK4 ICE1 STAG2 DMRTA1 TARBP2 ABCG4 USP29 SKIC3 CYFIP2 TNPO2 RB1 GAGE13 LSM11 TP53 OR10S1 RRP9 USP44 TSR1 CRHR1 SLC25A18 MCM7 ARFGEF3 SENP7 ZNF473 ZFP37 PDK1 FBXO25 LIMK1 LHCGR ERCC6 ANKRD17 MET NCOR1 LZTR1 WDR5 ZNF384 IGHMBP2 PKD1L1 NRIP1 FZD3 RNF208 DNAAF19 NPAS3 DUS1L CCNT1 SHROOM3 LRRIQ1 SPTLC1 RBM47 SPTBN2 UBTD2 MUC15 NCKAP1L PCSK2 RAG2 NUP107 ZNF85 MCAT DENND4B PTEN HUWE1 MAN2B1 TNRC6A MCOLN3 PPP6R3 GPR35 WDR76 DUS2 AARS1 PTPN11 PSPC1 MTMR11 FADS2 ERP29 KCNT2 BCL9L OR5M1 RBM6 ROBO3 CHRNB3 INTS6 OMD PRKG1 CACHD1 C1orf74 SLC24A4 TOM1L1 KCNJ8 AFAP1L2 SNX33 NFATC2 ECE2 ANKRD6 LATS1 SPATA31D1 NIN ARID1B SPTB DYTN CDH4 SI PCLO POLI LRR1 PRICKLE4 GALNT11 AKT1 RALY AFF2 COL4A6 PEAK1 KRTAP22-2 CHMP7 SHC4 ATP1A1 CCDC170 STAC2 GOLM2 NTHL1 ZNF711 ODAD3 PLPBP NLRP2 CNTN5 WFDC2 L3MBTL3 TOMM34 PTPA CSF1R IFT88 DNAH17 ELP3 MUC12 NCR1 NRDE2 MYB DZANK1 FSD2 NPY2R LIPC ALG13 ITGB4 MNMIP1 CHRNA10 TMT1A FKBP4 TSHR GUCY2C CEP126 SLC12A8 LRCH3 SCRIB MCC VRK3 CPED1 SIL1 H2BW2 PAPPA PLCB4 MAGEB16 DIXDC1 CDKN1B PEX1 HYDIN TBC1D17 MYO18A KIAA0586 SLC45A2 RTF2 TRIM77 LIFR SIGLEC8 TIGIT SPPL3 CEP70

Column: 12920_2020_777_MOESM8_ESM.xlsx-IDC_HotNet2_SNV_input-Unnamed_42
Genes (205): DCDC1 OR9A2 DOCK8 ACSM4 LRRN1 TUBB6 ARHGEF40 GRIK4 C2CD3 CASK SPIRE2 KCNC2 FASN DNAH17 G3BP1 RSPH14 ATP6AP1 POLN C2CD5 FOXL2NB MPI ACAN RAPGEF6 NEDD9 ASH2L P2RX1 PCYT2 FAM135A SLC29A3 CCDC157 RBM5 SLC8A2 PDCL2 MMP11 MRFAP1 CHM ARHGAP26 NEXMIF SRSF9 CST2 EIF2AK4 GRIN2B ZNF705G ULK2 PRSS53 TSSK1B CALR3 CEP350 KRT86 PLD4 SGSM3 NDUFV1 PSKH2 CAVIN1 TIAL1 PCK1 MTCL2 LAMA5 ZNF875 VCPIP1 ZFP64 NR3C1 TRIM68 ARID1B ALDH8A1 SP1 OR4K5 MRPS15 FSD1L WDR81 CLCA1 CUL4B CAMTA2 SLK SEMA4D RIPK1 ZNF71 TP53 DDX53 IGF1R UNC13C MRPS31 ENKUR EML6 ERP29 PTPRO ABCA7 TRIM25 CSPG4 ELOA2 APPBP2 SCARA3 GPC2 CA9 UTRN CASR EDEM2 CYP27B1 DLX6 PIK3CA DTX4 KLF8 STARD10 TRIM41 AUTS2 CADPS2 LRP1 FRAS1 SPINK5 COL6A2 AKAP3 MRI1 PAXBP1 RAB13 TSR1 HCN1 MTSS1 ARID3C PIK3R6 PANX3 OASL SYNE1 NRCAM YLPM1 LYZL2 ZFP92 ZFHX3 TRAPPC10 CPXM1 CHAMP1 THAP7 IGSF3 SMAD7 KRT8 UBR1 MAST1 DOCK10 SPMAP2 ZNF526 OR1J1 IMPG2 ZNF480 GRIPAP1 TNRC6A ZNF414 PCLO FKBP15 AOC3 MEF2A CLK3 CFAP61 TMPRSS4 JAK1 PCDH15 MYBPC2 ICE1 MYO10 OGT PPA1 DNAJC28 PVALB PACS2 PRB2 CD2BP2 ZCCHC2 ME3 SACS DSCC1 ALG2 GSTCD CCN4 AP2A1 KIF13A AARS1 ADAMTSL4 FAT3 CDH17 GARIN4 GALNT5 PYGM ZNF611 PTEN FRMD6 CCSER2 TASOR SVEP1 TTN FCGBP DNAJC13 SRPK3 TMEM209 ZNF169 ZPLD1 PDSS1 TSC1 TOMM6 CRB1 CPED1 GOLGA3 SNX8 ELFN2 MADD PAPPA2 TICAM1 ZRANB1

Column: 12920_2020_777_MOESM8_ESM.xlsx-IDC_HotNet2_SNV_input-Unnamed_43
Genes (202): TTC7B KPTN N4BP2 SGSM3 PLIN4 MLH3 SLC16A11 MCHR1 ZNF160 SAXO4 TTN TSC2 NFKBIZ TRIM42 KRT8 ADAMTSL3 OR5L2 CSPG4 RAB3GAP2 HEATR6 SLC27A4 MMP14 CD200R1L LRBA BIRC3 INPP5A STX6 ATP23 ATP1B4 SKP2 PTGIS ITFG2 ACSBG1 LRIG3 CPED1 ZNF525 SAMD8 ZNF77 OR11H6 ARNT PARP10 SLC25A5 WDFY3 MSN MYO16 RPP38 ATP6V0D2 TAAR5 MRS2 AEBP2 ATP13A1 GRM8 UBE2Q1 CTAGE6 LMNB2 NTHL1 XPO1 ADGRL1 KCNE2 MUC17 NPFFR2 TANC2 MINDY4 EMC8 INMT OTUB2 TP53I13 UBE2T PABPC3 ZNF853 TSSK2 MT1A ZFPM2 MLC1 CNKSR2 VWF MLH1 MED16 WDR24 SPECC1L MUSK PPEF1 PPP2R5D CDO1 ABCB1 PACRG TBX15 CAMSAP1 KCNA1 IRF2BP1 ADAMTS7 TM2D3 PKHD1L1 GRAMD1A PRDM15 DIDO1 RUFY1 MTUS2 RNF135 GBP7 BCKDK FST ARHGAP35 PCP2 MPG USP16 PAPPA PDE3A DRC10 POLD1 FAM114A2 BRWD1 CPQ ZHX1 BTN3A3 NOBOX PAN2 STX10 IQSEC2 COL28A1 CELF1 GOLGA1 COL6A6 SYCP2 CYP2A13 GNE TMEM8B BRIP1 RBM5 HECTD4 ZBTB20 MYO9A ATF4 PGGHG METTL8 ACVRL1 PEG3 SLITRK6 OR5D16 OR4K5 BLK PTPN12 PPIL2 GBF1 ERBB2 CCDC178 ZNF665 POM121L2 CDH12 RIN3 MBD6 ABCC5 CAPN1 MYO7A UCHL3 TMEM132D MYO3A UMOD SPTAN1 DHX9 RYR3 ZNF773 GARIN3 DIAPH2 PTEN DCHS1 PLCE1 DHX37 HTRA1 MID1 KIF5B ABCA7 MICAL2 SRRT TUBGCP5 STOX1 CDH20 ZNF320 FRG2B MSH4 CFP MEF2A TRMT2B PPP1R16A PCNT SPAG8 MACF1 PLXNB3 CATSPER3 NME6 MMP15 ANKRD30A PRICKLE3 TP53 PCLO UNC13C TGFBI FGD3 TDRD6 MYH4 LGI2 QRSL1

Column: 12920_2020_777_MOESM8_ESM.xlsx-IDC_HotNet2_SNV_input-Unnamed_44
Genes (205): SLC7A7 RIMS3 UBASH3A CEP78 H3C2 PRKAB2 SAMD9L PHLDB1 SRRM2 LIF MUC2 ZSWIM8 ABTB1 SGMS1 FPR1 MOAP1 H2AC7 ODF2 CPXM1 WDR93 TMEM143 KIF2B SAXO1 LMTK2 GGT1 FBN3 ADORA1 CNTNAP4 DNM1 METTL9 SH3PXD2A ELL2 ADRA1A GCNA LGR5 SH3PXD2B PTK2 CIMIP4 ARID1B FAM114A1 B3GNT4 MTUS2 TAAR9 TGM1 AHNAK ADAMTS9 EVPL SLC12A4 AKAP8L KRT2 PWWP3B PIK3CA DSCAML1 TRAF3 KMT2D MLH3 ARHGEF15 TNS4 SMC1A C10orf71 RBPJL ONECUT3 FAM13A ALOX15B IFI44 MCTP2 MAP2K4 ACADSB MPND HLF AKNA CDH26 MAPK8IP3 DDX5 NUDCD2 WDR90 REDIC1 LRWD1 UEVLD ST3GAL4 WFDC5 DAGLA MYO18B WDR6 CCDC88C CREBBP HERC2 PBXIP1 SERPINB12 SLC9A7 TTN CACNA1B ZNF266 E2F8 UBA2 SPATA31A1 ZKSCAN4 WDR13 SMC3 GPR34 PCNX4 TXLNB ARMC8 GAPDH XPOT SHOX2 CFAP44 MAPK6 JPH4 ECD ZNF160 PAPPA RAPGEF1 PHTF2 LAMC2 SRRT SVOPL TAF1L NTRK3 ZNF616 PNMA8A SDSL NOTCH1 HELB RASSF7 CACNA1F SEC14L6 HERC5 MROH2B OSBPL5 SYDE1 TP53 NDUFAF6 ABR RLN1 AP5S1 SUPT6H TENM1 SMARCC2 MYO5A CACNG3 ZNF467 PTEN TENT5A FCHSD1 OGDHL OR10H2 PIWIL1 GLYR1 TAS2R50 SFMBT2 SMG7 LARS1 MMUT ABCF3 CPED1 CCDC83 IREB2 RHOXF2 YDJC RELN ANKRD18B EZH1 IL13RA2 PRKAA1 SLC25A5 PTPRE TONSL UNC80 SNW1 NAPA BZW2 RP1 ATP10B AP1G1 SLC35F3 CDK5RAP2 ZNF90 HCFC1 ADAMTS5 ZNF727 SPTAN1 DNAH11 MDH1 OR6A2 LIPG NOSIP MYH14 TCHH AVL9 HECTD4 B3GALT5 ANKRD50 CDK17 KRT27 GRM2 NRK MBTPS2 NRG3 TRPV2 ZNF679 OR2Z1 PPL TGFBR3 CRYL1

Column: 12920_2020_777_MOESM8_ESM.xlsx-IDC_HotNet2_SNV_input-Unnamed_45
Genes (199): PIGZ VPS4B PPRC1 DYNLRB1 MAS1 NFIC PKN1 PRPF6 BUD23 CEP70 VCAM1 MRPL45 ZSWIM8 OTOGL H3C2 IGF2 MYOF GATA3 DYNC1H1 TMEM101 METTL2B SRP68 ZNF814 ADAMTS14 IFNK EIF2S1 SMPD3 MYH14 BBS9 SPOUT1 SIRT2 IGSF9B STAB1 MAGEA8 C2CD5 ARFGAP3 SMAP1 C5orf24 BTRC AZIN1 RABEPK TSGA13 GMPS DNAH9 BCL9 TRO CC2D1A PAMR1 SPTB VLDLR TPR ZFHX3 GEMIN4 ADCY7 UBE2R2 ACTG2 PHETA2 SPDL1 ENPP5 FMN1 DNAH2 ZNF335 TBC1D10A OR10Q1 TARS3 UTP14A GBA3 STXBP5L CHIC2 UGGT2 NEBL BSCL2 RIPOR3 PPP1R9A TUBA3C SAP30L CACNA2D1 PARP8 DDX5 ZCWPW1 PPP6R1 LRBA LRP1 PTCH1 NAV3 HERC2 SCNN1B GRIA3 TNRC6B KDM7A DNAH11 KATNAL1 PKM TTN RHPN2 FAM20A PLA2G6 CLDN19 AHNAK2 MUC2 H2AC8 ATP2B3 GPNMB LUC7L2 NDNF BEX3 SLC27A5 ZNF135 KRTAP5-4 FGD2 CSF1 TUBB8 TMBIM4 GBGT1 WNT16 MAP3K1 BRCC3 TENM1 POU6F1 JMJD1C SEC14L5 C16orf86 EYS ZFP28 LRIT1 GNPTAB REN WNK2 ZBBX RALGAPA1 OR3A2 WWC1 STAT6 IFIT1 ESPL1 PLXNB2 MYH8 EDEM3 TRIM49C TRIM55 RANBP17 ZNF420 ZNF646 DAPK1 ZNF560 OR5D13 TMTC4 NOSIP TSPOAP1 LCP1 OSBP2 OBSL1 TBC1D16 SETX SSX1 GOLGA3 WDR62 PTH2 BNC2 GAGE2D GPR137 POLG DALRD3 PIAS2 SLC12A5 DDX55 DDX24 ARID1B SH2B1 BLTP1 MAGEA11 STAT5A AEBP1 NIBAN3 INTS6L DCST2 TMEM106A TP53 OR5H1 UNC119 ZNF43 OR2Z1 OR51A2 NDUFAF6 HGSNAT GPC3 VMA12 PCARE DTWD1 FLG2 NOS2 FAM186B HECW1 PPP1R3C PMPCA ACSM4 TREH HS6ST2 UTP20

Column: 12920_2020_777_MOESM8_ESM.xlsx-IDC_HotNet2_SNV_input-Unnamed_46
Genes (182): SLC4A11 KL GTSE1 SMURF2 ZNF878 SLC12A1 DNAH7 IQUB PDLIM7 PDCD6 MRC1 TDRD1 SENP3 MINDY3 HEG1 OPLAH NUAK1 KIF6 SLC25A13 MEA1 SPANXN2 NFE2L3 HCAR3 PPP1R12C ARID2 PPP6R1 LAS1L LSM4 PSMD5 ARHGAP36 CIMIP2A ZNF280C RABGGTA TLN1 GJA5 TRABD PIK3C2G LRRC4B FKBP15 CCDC122 FGA LETMD1 DIS3L OPTN KMT2D LRRC37A3 NPC1 ZNF611 OTOP2 LTBP2 PIGB ACAD10 ADAM12 PPP6R3 YBEY LCE3D TP53 STK31 ANAPC5 KDM5B ANK2 STRIP1 NLRC5 RAE1 ZNF799 MTREX PIK3CA TNPO3 SVIL FSD2 COL12A1 GPR151 MPRIP FIG4 PDCD4 H3C1 NEXMIF RBM44 CFH PDCD11 RBM15 OR6X1 HSPA2 CCDC80 GGA1 ZNF592 CDC40 DGLUCY CHRM2 ARHGAP35 ADAM20 ARHGEF35 CRYBB1 CCDC78 ZFP41 BDP1 SARM1 WHAMM VAPA CLK2 FBL DTHD1 KPNB1 RFX4 PLEKHF1 ASZ1 CLSTN2 FCGBP SLC25A4 CD19 CARD10 P3H1 DHRS4L2 ARFGEF1 OR5M9 CDK5RAP1 MAGEB6 USPL1 BAHD1 BRCA1 ZFYVE27 NUP205 DOK3 SIGLEC5 SUZ12 OR5T3 ZP3 MAGEA8 ZNF737 PLEKHA8 DDX55 PIWIL1 DNAH17 KAT6B TC2N ZC3H4 C17orf75 MYH7B KIFC3 DNMBP ZNF276 DCTN1 CELSR1 OR52J3 LTBP4 BMAL1 DAPK1 STON2 FRMPD4 FUT3 VWCE PPEF2 HECTD1 ZNF462 C21orf91 ENTPD4 UBR5 TXNL1 THUMPD2 HHLA2 KIF1C HECW1 WNT10B ACOX1 SUGP1 FAT3 TEX264 PLEKHH1 NWD1 FBXW4 PLCE1 SLC26A9 NCOA6 FIGNL1 COG7 CSNK2A2 TPTE2 DST GRHPR FANCD2 AARS2 VAV2

Column: 12920_2020_777_MOESM8_ESM.xlsx-IDC_HotNet2_SNV_input-Unnamed_47
Genes (189): PGAM4 ZBTB3 KMT2C ZNF473 PAN3 PJA2 TMED2 GOLM2 CNOT12 PSD DDX4 TRAF3IP3 TP53 HECW1 WNK2 ELP2 MUC12 H2BC3 TSSK1B EIF5 PAXIP1 CREB3L4 TRAPPC8 TLR7 MYH7B SLC43A1 GRIK2 MAN2C1 DAB2IP CEL TEX15 THBS1 ZC3H11A ZNF583 ABHD17A MON1B SCD TLR9 MIPOL1 FRYL CFAP47 CPPED1 BCORL1 MKI67 MED8 COBL NTHL1 RC3H2 RBM12 SIDT1 TPH2 JPH2 AKT1 DIPK1B SLC37A2 MDM2 TRPM6 LETM1 KRABD2 KRTAP4-7 FLCN COL23A1 ADAMTS19 CHD3 UNC80 CTNNBL1 IL11 STAT3 OVGP1 C2CD2 PLEKHF1 OCA2 UTRN WDR87 MUC16 ARHGAP23 ANO9 MPHOSPH8 PREX1 AKAP13 ACAD11 VSIG10L KLHDC3 SEC23A FBH1 CTNNA2 AKT2 SMCR8 ABCA5 FLT4 CDK19 PSMD9 FCGR1A FUT3 CNOT3 RTL1 IFNA6 KCNQ1 ACAD10 SLC12A5 NRXN3 NUTM2E ZNF862 HMGN5 GRB10 RAB3IL1 SPTB SLC4A2 ARSF DICER1 OSER1 GOLGA8A YY1AP1 HELQ MAGEB6 TDRD1 ATXN7L1 IL5RA COL1A1 PCNT BAZ1A PLA2G4F OR10A2 PDE4C MVB12A MPLKIP RASAL1 FRY DMD ST8SIA6 HIRIP3 NDRG1 SLC31A1 VNN2 DDHD2 TENM1 CREBBP MNT IL27RA FIGNL1 NXPE1 RTKN2 ARHGAP21 TJP1 RP2 PRICKLE3 RAB37 FASTK PHKA2 ZNF823 PEX6 MADD TIMMDC1 GCAT IPO9 SAGE1 APCDD1 DRAM1 BRCA1 IL1RAP BRIP1 SORBS2 OSR2 FOLR1 TOP3A BACH2 CEACAM4 DPY19L1 XPNPEP3 PCSK1 RUNX2 OR1S2 KCNA2 CATSPER2 PNPLA6 PPP1R9A PER1 ZNF385A VN1R4 PSMA3 RSL1D1 STAT5B SLC5A4 ARHGAP35 RAI1 POP1 C3orf70 ABCG8 NUMA1

Column: 12920_2020_777_MOESM8_ESM.xlsx-IDC_HotNet2_SNV_input-Unnamed_48
Genes (177): DSG2 ABCA13 TDRD6 PHF8 SVOP ASCC1 CCDC14 GPR174 STK10 BLTP2 LAS1L FZD9 POM121 PLEKHG3 NALF1 CRX KSR1 NEFH HERC4 KRTAP4-9 FAM114A2 ATP9A GRK1 CCAR2 RTEL1 CTSZ SCNN1A PRUNE2 ERN1 KEL CFAP54 ZAN CDC25C PWWP2B ZNF687 ZNF35 NCOA3 IPMK MOV10 SIN3B ZNF106 RPS5 CUL5 OR13J1 SOX13 BTG3 IL1RAP PLEKHA6 SLFN11 LRFN3 HUWE1 RBM33 RAI1 SLC15A5 ZSCAN12 MAPK8IP3 FREM2 KCNB1 PHLDB1 TBC1D4 CDKL5 DUS3L CFAP70 PDE4C ADAMTS3 ST6GALNAC1 ZNF250 EYA1 PKHD1L1 TMTC1 ASPN MAP3K1 SAAL1 EHBP1 ZAR1 ANPEP EPG5 H2BW2 PTPRM ETNPPL INPPL1 COG6 TNFSF13 PHACTR1 SHOC1 PAXIP1 GPHN PKD1L1 CHRNB2 TRIM66 NR1H2 TP53 CFAP47 SLC3A2 MEI1 SGSM2 ZNF578 ZSCAN32 PDE10A ZNF625 WSB1 MRC1 MOAP1 KRIT1 H2BC3 ANO4 TBXT SLC30A8 LONRF1 GABRA3 FBN2 BRWD3 COLEC12 TAF4 SPINT1 KRTAP5-1 ABHD15 TLN2 TTBK1 SPAG9 FHIP2A ATG9A FKBP8 PRICKLE3 PPEF1 VEZF1 ZNF320 IRS4 RELN ATG9B CPT1B CFAP43 OR5B12 NLRC3 EFHC2 CORO1C SYNGR4 ANKRD36 GPATCH1 SLC16A1 CAST INF2 PRKCA NAPG PHRF1 TTYH1 ARHGEF2 CA9 CCAR1 CAMTA2 ATP5F1C LRTM1 ARHGAP31 KIF23 USH2A COXFA4L3 PAK6 E4F1 C16orf96 GPR101 ATP6V0A4 CYP4F12 GPR135 C6orf62 CC2D2A WDR36 KAT6A KSR2 GLE1 FLRT3 FXR1 SZT2 WDR93 CRB2 PSTPIP1 ZNF479 NRXN3

Column: 12920_2020_777_MOESM8_ESM.xlsx-IDC_HotNet2_SNV_input-Unnamed_49
Genes (175): ZBTB45 RBBP6 HNF1A FAM177B FAM185A DOCK5 KHDC4 PSMB11 FYRD1 ZNF157 CYP2E1 IFNL3 RBM20 CANX PGM5 RUMY1 TRO MCF2L GPR179 ZNF652 HMBS CILP COL26A1 MTCL1 GPRC6A ASL ZNF562 KRTAP9-7 DAP PIEZO2 SYN1 CNDP1 SEC61A1 CPNE1 RRN3 IRAG1 PIGZ ZBED1 ADCK5 UFSP1 ZNF454 CCDC61 SYNE2 IRAK1 MAGI3 CYP4F12 H1-6 SMG1 ZSWIM8 TMTC1 ANKRD26 VCPIP1 GAREM1 PLEKHA6 P2RY8 FAM217B TSLIG3C EYA1 QRICH2 FNBP1 UBE3C CGN TYRO3 ZBTB39 MYCBP2 RFX7 NRXN3 SLC23A1 BRCA1 NCOA5 ATP11C PCDHA6 ZNF205 FBN1 CD22 COPS4 GFER LTBP2 PDGFRA PHLPP1 C5orf52 OR8B12 GRINA DEPDC1B VPS4B WDR7 C9orf43 CCDC83 PTEN ACTR3C NT5DC3 MAK16 SETD6 KRTAP1-1 SYCP1 HS6ST1 CCDC60 IL1RAP GPR20 PMFBP1 GNL3L RIC1 SMARCC1 FAM149B1 SYBU DNAH11 GRIN2A KDM4A SLC16A2 ACACB WDR44 GRID1 OR1B1 ESYT2 ZNF233 FCGBP ETS1 RPGR RTEL1 CSF3 CDK12 TNXB MUC2 MYO5A RFX4 ANKRD30B VWCE RUNX1 COL1A2 CHRFAM7A SLC22A23 DPRX TBL2 ADA BMX TFAP2D CHGA BMP1 C1S TMIGD1 IRS1 ALOX5 PRRC2B CNRIP1 TASOR FRMPD4 INPPL1 CYP4F22 BUB1B ZNF571 CIMIP2A CNTRL TMEM255A KLHL38 ADGRL3 ZNF148 TP53 HAS1 MLC1 TMEM79 KIF13A PKD1 ZNF208 WWP1 ZSCAN5C FAM174B MAGI2 DYNC2H1 MYH1 CPT1B PPRC1 WDR72 TMEM204 PIH1D1 YTHDF1
